Paper: PMC9126852
Source: Rummagene, which extracts columns of genes from supplementary tables. Genes are given as human symbols even where the study used another organism, and not in the table's order.

Column: main.nxml--Genes
Genes (23): ZDHHC12 ZDHHC13 ZDHHC14 ZDHHC19 ZDHHC21 ZDHHC8 ZDHHC4 ZDHHC2 ZDHHC20 ZDHHC7 ZDHHC6 ZDHHC22 ZDHHC1 ZDHHC24 ZDHHC17 ZDHHC18 ZDHHC16 ZDHHC15 ZDHHC9 ZDHHC23 ZDHHC3 ZDHHC11 ZDHHC5
